Paper: PMC7900436 (part 2 of 3)
Gene lists read by software from the paper's tables and supplementary files (Rummagene). Names were converted to human gene symbols, whatever the organism studied; row order is not kept.

Column: mmc2.xlsx-6-HDGs-RNAi_HDG
Genes (1752): AAR2, ABCB10, ABCC10, ABCE1, ABCG5, ABI1, ABLIM1, ABLIM2, ABLIM3, ACAP1, ACAP2, ACKR4, ACOT2, ACOT8, ACRV1, ACSL4, ACSL6, ACSM3, ACTC1, ACTL6B, ACTN2, ACTR2, ACTR3, ACVR1, ACVR1B, ADAM10, ADAM30, ADAT1, ADCK5, ADCY1, ADCY4, ADCY6, ADCY7, ADD2, ADGRF1, ADGRG1, ADK, ADRA1D, ADRM1, ADSS1, AEN, AFF2, AFTPH, AGAP2, AGBL5, AGFG2, AGO3, AGPAT2, AHCY, AHSP, AIG1, AIMP1, AK8, AK9, AKAP13, AKAP5, AKAP6, AKAP8L, AKR1C1, AKR1C4, AKT1, AKT2, ALDH1L2, ALDH3A1, ALDH8A1, ALG10, ALPK1, ALPK2, ALPK3, AMHR2, AMIGO1, AMPH, AMT, ANAPC2, ANGPT1, ANKFY1, ANKK1, ANKRD11, ANKRD17, ANKRD23, ANKRD27, ANKRD30A, ANKRD31, ANKRD45, ANKRD53, ANKRD6, ANOS1, ANXA13, AP1B1, AP1M1, AP1M2, AP2A1, AP2A2, AP2B1, AP2M1, AP3D1, AP3S2, AP4E1, APC2, APEX1, APOA2, APOBEC3G, APOE, ARAF, ARCN1, ARF1, ARF6, ARFGEF3, ARFIP2, ARFRP1, ARGLU1, ARHGAP23, ARHGAP32, ARHGAP9, ARL1, ARMCX5, ARPC1A, ARPC1B, ARPC2, ARPC3, ARPC4, ARPC5, ARRB1, ARRB2, ARRDC4, ASAH1, ASAP2, ASCL1, ASNS, ASPA, ASXL2, ATF1, ATG12, ATG14, ATG16L2, ATM, ATOSB, ATP1A2, ATP2A2, ATP2B1, ATP5IF1, ATP6AP1, ATP6AP2, ATP6V0A1, ATP6V0B, ATP6V0C, ATP6V0D1, ATP6V0E1, ATP6V1A, ATP6V1B1, ATP6V1B2, ATP6V1C1, ATP6V1D, ATP6V1E1, ATP6V1F, ATP6V1G1, ATP6V1H, ATRAID, ATXN7L3, AURKB, AXL, B3GALT2, B3GAT1, B3GLCT, B4GALT1, B4GALT2, BAAT, BACE1, BAHD1, BARHL2, BAZ1B, BBC3, BCAP31, BCAR1, BCAT1, BCHE, BCKDHA, BCKDHB, BCL2L1, BCL2L2, BCL9, BEAN1, BECN1, BICC1, BIN1, BMPR1B, BMPR2, BPIFA2, BPIFC, BPTF, BRINP2, BTG2, BUB3, C1D, C2, C4BPA, C6orf136, CA13, CACNA1A, CACNA1G, CACNA2D2, CACNB3, CACNG1, CALCB, CALCOCO2, CALM1, CALM2, CAMK1, CAMK1D, CAMK2B, CAMK2D, CAMK2G, CANX, CAPN13, CAPN2, CAPN3, CAPN6, CARD14, CARNS1, CATSPERG, CAV1, CAV2, CAV3, CBL, CBLB, CBLC, CBLL1, CBX1, CCDC12, CCDC120, CCDC125, CCDC28B, CCDC74B, CCL13, CCL17, CCL26, CCL27, CCL3, CCNC, CCND1, CCNT1, CCT4, CD248, CD3E, CD4, CD58, CD81, CDC123, CDC42, CDC42BPA, CDC42SE1, CDCA3, CDH23, CDH9, CDK10, CDK14, CDK15, CDK18, CDK6, CDKL2, CDKL3, CDKN1B, CDKN2AIP, CDKN2D, CDKN3, CDX2, CEACAM6, CEACAM7, CEBPD, CELF5, CENPF, CES2, CFAP43, CFHR5, CFL1, CGB8, CHD2, CHD4, CHD9, CHDH, CHEK1, CHEK2, CHKA, CHML, CHMP1A, CHMP2A, CHST1, CHST11, CHST12, CHUK, CIB1, CIB2, CIB3, CISH, CITED2, CKAP5, CKMT1B, CKS1B, CKS2, CLCA4, CLCN5, CLDN2, CLDN3, CLEC2B, CLEC4A, CLEC4C, CLEC7A, CLIC1, CLIC4, CLK1, CLK3, CLK4, CLN3, CLOCK, CLSTN3, CLTA, CLTB, CLTC, CLTCL1, CLU, CNGB1, CNKSR1, CNOT3, CNOT9, CNP, CNPY3, CNTN2, CNTN3, COA7, COASY, COBL, COG2, COG3, COG4, COIL, COP1, COPA, COPB1, COPB2, COPE, COPG1, COPZ1, CORO1B, COX16, CPA6, CPN1, CRABP1, CREBBP, CRKL, CRMP1, CRNKL1, CRTC3, CSDC2, CSE1L, CSF2, CSK, CSNK1A1, CSNK1E, CSNK1G1, CSNK1G2, CSNK2A1, CST1, CST3, CST5, CTAG1A, CTDP1, CTDSP1, CTH, CTIF, CTSB, CTSE, CTSF, CUL5, CXADR, CXCL9, CXCR4, CXXC4, CYB5R4, CYLD, CYP24A1, CYP2C9, CYP2J2, CYP4V2, CYP8B1, CYTH3, DAAM1, DAB2, DACT1, DAG1, DAPK1, DAPK3, DAZAP1, DCAF13, DCD, DCK, DCLK1, DCLRE1A, DCLRE1B, DCLRE1C, DCP1A, DCPH1, DCT, DDB1, DDB2, DDOST, DDX10, DDX17, DDX18, DDX28, DDX3X, DDX42, DDX5, DDX52, DDX55, DDX60L, DEFB118, DEFB129, DERL2, DERL3, DGKB, DGKD, DGKE, DGKZ, DHCR24, DHX15, DHX30, DHX40, DHX8, DHX9, DIAPH1, DIMT1, DLK1, DLX2, DLX6, DMC1, DMRT1, DMRTC2, DMXL1, DNAJA1, DNAJB1, DNAJC16, DNAL1, DNM1, DNM2, DNM3, DNPEP, DOCK5, DPF2, DPM1, DPP4, DPYSL2, DQX1, DR1, DSCAML1, DTX3L, DTYMK, DUSP3, DYNC2I2, DYRK1A, DYRK1B, EBF2, EDEM3, EDNRA, EEA1, EEF1A1, EEF1E1, EFCAB11, EFHC2, EFS, EGFR, EGLN3, EIF1AX, EIF2AK1, EIF2AK3, EIF2B4, EIF2S2, EIF2S3, EIF3A, EIF3B, EIF3C, EIF3F, EIF3G, EIF3H, EIF3I, EIF4A3, EIF4E, EIF5A, ELK1, ELMOD1, ELOA, ENTHD1, ENTPD3, EP300, EPAS1, EPHA2, EPHA3, EPHA4, EPHA5, EPHA7, EPM2A, EPN1, EPN2, EPN3, EPO, EPRS1, EPS15, EPS15L1, EPS8, ERBB2, ERBB3, ERC1, ERCC1, ERCC3, ERCC4, ERH, ERN2, ESPN, ESRRA, ETF1, ETHE1, ETNK1, ETV3, EVC, EWSR1, EXOSC3, EXOSC5, EXOSC9, EZR, F13A1, FAM135A, FAM167B, FAM234A, FAM53C, FAM76B, FANCE, FANCG, FASN, FASTKD2, FAU, FBF1, FBH1, FBL, FBN3, FBXL17, FBXL5, FBXO21, FBXO34, FBXW11, FBXW2, FCF1, FCGR2B, FES, FFAR2, FGD6, FGF7, FGFR2, FGFR4, FHL3, FHOD1, FIBCD1, FKBP5, FKBP8, FLII, FLT4, FMO2, FN1, FNTA, FOS, FOXF2, FOXI1, FOXP4, FRMD8, FRS2, FSCN3, FST, FUCA2, FUT4, FXYD2, FXYD3, FYB1, FYN, GAB1, GAB3, GABARAPL2, GABBR1, GAL3ST2, GALK2, GALNT10, GALNT7, GAPVD1, GATD3, GBF1, GCAT, GCG, GCK, GCKR, GCM1, GCNT3, GDPD5, GEM, GFER, GFUS, GIT1, GJB4, GLCCI1, GLYATL1, GMCL1, GMDS, GMEB1, GML, GNAI3, GNG7, GOLGA3, GOLPH3, GON4L, GORASP1, GOSR2, GPC3, GPR149, GRB2, GRIK4, GRK2, GRK6, GRM2, GRTP1, GSC, GSK3A, GSK3B, GSPT1, GSTM4, GTF2E1, GTF2E2, GUCY1B1, GZMA, H1-10, H1-5, H1-8, H2AC6, H2AC8, H2BC3, HAMP, HAP1, HAPLN2, HAS1, HAS2, HCN4, HDGFL2, HECTD3, HECW1, HELZ2, HERC1, HEY2, HEYL, HGD, HGS, HIBCH, HIP1, HIP1R, HK1, HLA-G, HMCN2, HMGA2, HNRNPAB, HNRNPC, HNRNPF, HNRNPH2, HNRNPK, HOXC12, HOXC5, HPS1, HPS4, HPSE, HRAS, HRH4, HSF1, HSFY1, HSP90AA1, HSP90AB1, HSPA1A, HSPA2, HSPA8, HSPA9, HUWE1, HYAL4, ICAM1, IDH1, IDS, IER2, IFIT2, IFIT5, IFITM1, IFNAR1, IFNAR2, IFNGR1, IGF1, IGF2, IGFBP6, IGSF1, IHO1, IKZF4, IL10, IL15RA, IL1A, IL1RAP, IL31RA, IL33, IL4I1, ILKAP, IMP4, INCA1, ING2, INMT, INPP4A, INPP5E, INTS7, IP6K1, IP6K3, IPO9, IQCH, IQGAP2, IQGAP3, IRAK1, IRF2, IRF6, IRF7, IRF9, IST1, ITGA3, ITGA7, ITGB1, ITK, ITPKA, ITPKB, ITPR1, ITSN1, ITSN2, IVNS1ABP, JAK1, JAK3, JAML, JKAMP, JUNB, KALRN, KANSL1, KAT8, KCNG1, KCNH3, KCNIP3, KCNJ12, KCNK4, KCNK6, KCNK9, KDM4A, KDM4D, KDM5C, KDM7A, KHSRP, KIAA0408, KIF15, KIF17, KIF1A, KIF2C, KIF3C, KLF6, KLHDC2, KLHL1, KLK2, KLK3, KLK8, KMT2E, KPNB1, KRT31, KRT4, KRT6C, KRTCAP2, KSR2, LACRT, LAMA5, LAMC3, LAS1L, LATS1, LCP2, LDAH, LDB1, LDB2, LEFTY1, LENEP, LFNG, LGALS3BP, LGR6, LHX1, LHX2, LIG3, LILRA2, LIMA1, LIMK1, LIMS2, LIN7B, LIPG, LMF2, LMNA, LMNTD2, LMTK2, LNP1, LNX2, LONP1, LPIN1, LPL, LPP, LRP1B, LRRC32, LRRC8D, LSM3, LSM5, LSM8, LSR, LTB4R2, LTBP2, LXN, LY6E, LYN, LYPD4, LYSET, LZTR1, LZTS2, MAD2L1, MAEA, MAGEA9, MAGEB10, MAK, MAN2B2, MAP1LC3A, MAP1LC3B, MAP2K1, MAP2K3, MAP2K4, MAP2K5, MAP2K6, MAP2K7, MAP3K10, MAP3K14, MAP3K20, MAP4, MAP4K2, MAP4K5, MAP7, MAPDA, MAPK1, MAPK8IP1, MAPK8IP2, MAPK8IP3, MAPK9, MAPKAPK2, MARCHF3, MARCHF8, MARS2, MAST2, MAT2A, MATN4, MBD6, MBL2, MCAT, MCM7, MCMBP, MDM2, MDN1, MEAK7, MECOM, MED14, MED19, MED28, MED4, MED6, MED7, MEGF8, MESP2, METTL26, MFAP1, MGAT1, MID1IP1, MKNK2, MKRN3, MLH1, MLKL, MLNR, MMADHC, MND1, MOCS3, MOS, MPG, MPHOSPH6, MRE11, MRPS25, MSL1, MSRA, MST1R, MT2A, MTFR2, MTREX, MTSS1, MUS81, MUTYH, MVD, MXD4, MYBL1, MYBL2, MYC, MYLIP, MYO10, MYO3A, MYO3B, MYOF, MYOT, MYOZ1, N4BP1, NAAA, NAB1, NAGA, NAIP, NAP1L4, NAPA, NAPG, NBEA, NCAM2, NCOA6, NCOR2, NCR3LG1, NDFIP1, NDST1, NDST2, NDUFB7, NDUFS3, NDUFV3, NECTIN4, NEDD4, NEDD4L, NEIL2, NEIL3, NEK10, NEK4, NF2, NFATC2, NFE2L1, NFIL3, NFKB1, NFKBIA, NFKBIE, NHERF2, NIPA2, NIPSNAP2, NIPSNAP3B, NKD1, NLRP14, NMT1, NOCT, NOD1, NOL12, NOL6, NOM1, NOP2, NOP56, NOP58, NOS3, NOX1, NOX5, NPR1, NPS, NR2F1, NR4A1, NR4A2, NRL, NSF, NSFL1C, NT5C, NTHL1, NTRK3, NTSR1, NUAK1, NUAK2, NUDT1, NUF2, NUMBL, NUP107, NUP133, NUP153, NUP155, NUP160, NUP205, NUP214, NUP43, NUP58, NUP85, NUP98, NUTM2G, NXF1, NXF2, NXF3, NXT2, OAS1, ODF2, OGDH, OGG1, OPTC, OR2B2, OR51Q1, OR5A2, OR5M9, OR6K3, OR8K1, ORM1, ORMDL1, OSBPL2, OSCAR, OSER1, OTC, OTOP1, OTUB1, OTUB2, OTUD5, OXSR1, P2RY12, PACSIN1, PACSIN3, PAFAH1B2, PAFAH2, PAGE5, PAICS, PAK1, PANK1, PARP1, PAX5, PBRM1, PCDHA9, PCDHB12, PCDHB13, PCDHB14, PCDHB5, PCDHB8, PCDHGA10, PCDHGA11, PCDHGA9, PCF11, PCP2, PCP4, PCSK5, PCYOX1, PDCD6IP, PDE3B, PDGFA, PDGFRA, PDIA2, PDIA6, PDIK1L, PDK3, PDZD7, PELI1, PELP1, PEPD, PFKM, PGAP1, PGD, PGLYRP3, PHC3, PHF12, PHF3, PHKA1, PI4K2A, PI4KA, PI4KB, PIAS2, PICALM, PIGH, PIGK, PIGY, PIK3C2A, PIK3C2G, PIK3CD, PIK3CG, PIK3R2, PIK3R3, PIK3R4, PINX1, PIP4K2B, PIP4K2C, PIP5K1A, PIP5K1C, PITPNM2, PIWIL3, PKD2, PKD2L2, PKIB, PKIG, PKN3, PLA2G2F, PLA2G4D, PLAAT2, PLAT, PLCB1, PLCB3, PLCD3, PLCH2, PLCL2, PLEKHA1, PLEKHA4, PLK3, PLK4, PLPPR1, PLVAP, PM20D1, PMPCB, PMS1, PNMA1, PNMT, POC1A, POC1B, POLB, POLD2, POLD3, POLE, POLH, POLI, POLL, POLR1G, POLR1H, POLR2A, POLR2H, POLR2K, POLR2L, POLR3A, POLR3F, POMK, POMZP3, POU3F2, PPA2, PPARA, PPIB, PPP1R12B, PPP1R14A, PPP1R14D, PPP1R15B, PPP1R3B, PPP1R8, PPP2R2A, PPP2R2B, PPP2R5A, PPP3CB, PPP4R1, PPP6R3, PRAF2, PRDM14, PRDM2, PRDM5, PRDM7, PRDX1, PRH1, PRKCA, PRKCD, PRKCH, PROM1, PROX1, PRPF8, PRRC2A, PRSS35, PSCA, PSMA1, PSMA5, PSMB4, PSMB9, PSMC4, PSMD1, PSMD14, PSMD3, PSMF1, PSORS1C2, PTAFR, PTGES, PTGES2, PTGS2, PTK2B, PTK7, PTPN11, PTPN18, PTPN2, PTPN6, PTPRF, PTPRG, PTPRN, PTPRU, PTS, PURA, PUSL1, PVALB, PVR, PWP1, PWP2, PXN, QPCT, RAB10, RAB11A, RAB11B, RAB11FIP5, RAB17, RAB1A, RAB1B, RAB28, RAB29, RAB2A, RAB33B, RAB34, RAB3A, RAB3B, RAB3C, RAB3D, RAB40B, RAB4A, RAB4B, RAB5A, RAB5B, RAB5C, RAB6A, RAB6B, RAB6C, RAB7A, RAB7B, RAB8A, RAB8B, RAB9A, RABEPK, RABGEF1, RAC1, RAD21, RAD50, RAD51, RAD51C, RAD51D, RAD52, RALA, RAN, RANBP2, RAP1B, RAPGEF1, RASGRF1, RASGRP2, RASSF1, RBBP6, RBBP8, RBCK1, RBFA, RBM20, RBM22, RBM3, RBM5, RBM8A, RBPMS, RCN3, RCVRN, RECQL4, RELA, REM1, REN, REV3L, RFWD3, RGP1, RGPD5, RGPD8, RGS11, RGS16, RGS6, RHOA, RIC1, RIC8B, RIMS4, RIOK3, RLBP1, RMND1, RNASE4, RNASEK, RNASEL, RNF123, RNF144B, RNF152, RNF170, RNF26, RNF32, RNF44, RNGTT, RNPEPL1, ROCK1, ROCK2, RORB, RP2, RPA2, RPGRIP1, RPL10A, RPL13A, RPL15, RPL18, RPL19, RPL23, RPL26, RPL27A, RPL3, RPL31, RPL34, RPL35, RPL36, RPL4, RPL5, RPL6, RPL7, RPL7A, RPN2, RPP14, RPS10, RPS11, RPS12, RPS13, RPS14, RPS15, RPS15A, RPS16, RPS17, RPS19, RPS20, RPS23, RPS24, RPS26, RPS27, RPS27A, RPS28, RPS29, RPS3, RPS3A, RPS4X, RPS5, RPS6, RPS6KA4, RPS6KL1, RPS7, RPS8, RPSA, RPTN, RRAD, RRAGD, RRP1B, RSKR, RSL1D1, RSPO3, RSRC2, RSU1, RTBDN, RTEL1, RTP4, RUNDC3A, RUSC2, RUVBL2, S100A8, SAFB, SAMHD1, SAP130, SAP18, SAR1A, SAV1, SCAF4, SCFD1, SCG5, SCGB1C1, SCIN, SCN8A, SCPEP1, SCRN2, SCRT1, SDC4, SEC13, SEC23B, SEC61A2, SEC61G, SELENOI, SELPLG, SEMA7A, SEPTIN4, SEPTIN5, SERBP1, SERPINA1, SERPINB2, SETDB1, SF3A1, SF3B1, SF3B6, SFPQ, SFXN2, SGK2, SGK3, SH2B3, SH3GL2, SH3GLB1, SH3GLB2, SH3TC2, SHC1, SHC2, SHD, SHISA5, SHLD2, SIGMAR1, SIK3, SIN3B, SINHCAF, SIRPA, SIRT2, SIVA1, SKP1, SLC1A3, SLC20A1, SLC27A2, SLC30A9, SLC34A2, SLC35E2B, SLC36A2, SLC39A11, SLC46A1, SLC60A2, SLC66A2, SLC7A4, SLC7A5, SLC9A3, SLCO5A1, SLITRK6, SMAD3, SMAD5, SMAD7, SMC6, SMIM29, SMOC1, SMURF2, SNAP91, SNRNP70, SNRPB, SNRPD3, SNRPF, SNTB2, SNU13, SNW1, SNX1, SNX14, SNX2, SNX4, SORL1, SORT1, SOX13, SOX7, SP100, SP110, SP6, SPANXB1, SPAST, SPATA13, SPATA31G1, SPATS2, SPCS1, SPCS2, SPCS3, SPDL1, SPDYA, SPOCK2, SPRY1, SPTAN1, SPTBN1, SPX, SRCAP, SRD5A1, SREBF2, SRRM2, SRSF11, SRSF6, SRSF7, SSX2IP, ST14, ST3GAL2, ST6GAL1, ST8SIA1, STAB1, STAC2, STARD3NL, STARD5, STARD7, STAT1, STAT2, STAU1, STK24, STK25, STK3, STK31, STK32B, STK33, STK38, STK39, STKLD1, STT3A, STX5, STXBP2, STYK1, SULF2, SULT1C4, SULT1E1, SUMO2, SUPT16H, SUPT6H, SYMPK, SYNJ1, SYNJ2, SYNJ2BP, SYNPO2, SYT1, SYT2, SYT8, SYVN1, TAB2, TACC3, TAF4, TAF5, TAFA5, TAOK1, TAOK3, TARBP1, TAS2R1, TAS2R10, TAS2R5, TBC1D1, TBCD, TBK1, TBL3, TCF25, TCF7L1, TCP1, TCTA, TDRD1, TDRD10, TDRD3, TEAD1, TEAD3, TEC, TECR, TECTB, TEK, TENT4A, TENT4B, TES, TESK1, TESK2, TFAP2A, TFAP2C, TFB2M, TFR2, TGFB1I1, TGFBR1, TGM1, TGS1, THAP11, THAP7, THNSL1, THOC2, TIAM2, TIFA, TIMM8A, TINF2, TK2, TLK1, TLR1, TLR10, TLR4, TLR6, TM7SF3, TM9SF2, TM9SF4, TMBIM1, TMCO5A, TMED2, TMEM132C, TMEM132D, TMEM164, TMEM17, TMEM186, TMEM95, TMF1, TMPRSS11B, TNC, TNFRSF10A, TNFRSF10D, TNFSF13B, TNIK, TNIP3, TNNC2, TNP1, TNPO2, TNPO3, TNS4, TOMM70, TONSL, TOP2A, TOPORS, TOR2A, TP53I3, TPSAB1, TRAK1, TRAPPC1, TRAPPC8, TRDMT1, TREX2, TRHDE, TRIM11, TRIM21, TRIM27, TRIM55, TRIM59, TRIM62, TRIM63, TRMT44, TROAP, TRPM3, TRPM6, TRPV2, TSC22D1, TSG101, TSHZ1, TTC33, TTC5, TTC9, TTI1, TTK, TUBA1A, TUBA1B, TUBA1C, TUBAL3, TUBB4A, TWNK, TXNL4A, TYK2, UBA3, UBASH3A, UBC, UBE2A, UBE2E1, UBE2E3, UBE2I, UBE2J1, UBE2W, UBE3A, UBQLN4, UBXN10, UCHL3, UCK2, UFD1, UGP2, UHMK1, UIMC1, ULBP1, ULBP2, UMPS, UNG, UPK3A, UPK3B, USP11, USP16, USP26, USP4, USP45, USP46, USP6, UTP11, UTP6, VAMP1, VAMP2, VAPA, VAPB, VARS1, VAV2, VCP, VDAC3, VMP1, VPS11, VPS16, VPS33A, VPS36, VPS4A, VPS4B, VPS53, VTA1, VWA1, WAS, WASF1, WASF2, WASF3, WDR18, WDR20, WDR26, WDR37, WDR46, WDR7, WDR77, WFDC1, WFDC13, WNK1, WNT1, WTAP, XAB2, XCR1, XKR4, XPNPEP1, XPO1, XPO5, XRCC1, XYLB, YAP1, YARS1, YEATS4, YES1, ZAP70, ZBTB2, ZBTB43, ZBTB6, ZC3H15, ZDHHC3, ZFYVE26, ZIC1, ZKSCAN1, ZMAT4, ZMIZ1, ZNF154, ZNF214, ZNF224, ZNF277, ZNF300, ZNF322, ZNF354A, ZNF366, ZNF445, ZNF446, ZNF469, ZNF512B, ZNF518A, ZNF534, ZNF550, ZNF582, ZNF587, ZNF608, ZNF678, ZNF75D, ZNF785, ZNF8, ZNF81, ZRANB1, ZSCAN16

Column: mmc2.xlsx-6-HDGs-Arenaviridae_HDG
Genes (84): ADAMTS1, ALDH3A1, ALG5, ALG6, ALG8, APOA2, ARCN1, ARFRP1, ATP6V0B, B3GALNT2, CACNA2D2, CACNB3, CAMK2D, CHDH, CLDN2, CMAS, COG5, COG7, COG8, COPA, COPB1, COPB2, COPG1, COPZ1, CRPPA, CSDC2, DAG1, DAZAP1, DCAF13, DCD, DHX15, DPM1, DPM3, EIF3A, EIF3G, EIF3I, EIF5A, FAU, FBL, FCF1, FKRP, FKTN, FXYD3, GBF1, H1-8, HCN4, HNRNPK, KRT6C, KSR2, LAMC3, LAMP1, LARGE1, LIN7B, LTBP2, MAN1A1, MAN1B1, MAPKAPK2, MAT2A, MPDU1, NOP56, NRL, PFKM, PIWIL3, POMT1, POMT2, PPP1R15B, PSMA5, PTAR1, RXYLT1, SLC35A1, SLC35A2, SLC46A1, SLC9A3, SNU13, SNX14, SRSF7, ST3GAL4, SUPT16H, SYVN1, TRIM11, UTP11, UTP6, WDR46, ZNF446

Column: mmc2.xlsx-6-HDGs-Bunyaviridae_HDG
Genes (47): ACAT2, ACSL6, AHR, AKR1C4, ANKK1, CES2, CLSTN3, CPN1, DNPEP, GALNT10, HSPA2, IKZF4, IQGAP3, KDM5C, KRIT1, KRTAP5-3, LGR6, LHX1, LILRA2, LSS, MBTPS1, MBTPS2, MCAT, MECOM, NAP1L4, ORM1, OXSR1, PRPF8, PRSS37, PSMC4, PTGES, PTGS2, PTPN11, QPCT, RCN3, SCAP, SIRT2, SNRPB, SNRPD3, SNX11, SQLE, SREBF2, SRRD, ST3GAL2, VWA1, ZBTB6, ZNF81

Column: mmc2.xlsx-6-HDGs-Coronaviridae_HDG
Genes (815): AARD, ABCA10, ABCA7, ABHD12, ACBD5, ACE2, ACTBL2, ACTR2, ACTR3, ACVR1, ACVR1B, ADAMTS19, ADH5, ADH7, ADK, AFF4, AGPS, AK9, AKAP5, AKAP6, ALG5, ALG6, ALG8, ALPK1, ALPK2, AMBRA1, AMN1, ANGPT2, ANGPTL1, ANKRD10, ANPEP, ANXA13, AP5S1, APOBEC4, AQP9, ARAF, ARF5, ARID1A, ARID3A, ARL1, ARL11, ARL8B, ARMC3, ARPC4, ARPP19, ASB4, ASPDH, ASXL1, ASZ1, ATP13A5, ATP2C1, ATP6AP1, ATP6AP2, ATP6V0B, ATP6V0C, ATP6V0D1, ATP6V1B2, ATP6V1C1, ATP6V1G1, ATP6V1H, ATXN7L3, AURKB, B3GALT1, B3GALT6, B3GAT3, B4GALT5, B4GALT7, BAAT, BABAM2, BBS12, BCAT2, BECN1, BEND4, BLOC1S1, BMPR1A, BMPR2, BPIFB3, BRAT1, BRD4, C11orf87, C19orf25, C1orf174, CAB39, CABIN1, CAMK1D, CANT1, CARD10, CASP12, CASP6, CBL, CCDC185, CCDC22, CCDC61, CCDC77, CCDC93, CCL1, CCL25, CCZ1, CCZ1B, CD3E, CD4, CD9, CDH10, CDH20, CDIPT, CDK15, CDK6, CDKL2, CDKL3, CDKN3, CDX2, CDYL2, CEACAM5, CENPO, CENPW, CERCAM, CERS5, CFAP69, CHD6, CHEK2, CHST15, CHST3, CHST6, CITED2, CKMT1B, CKS1B, CLASP2, CLEC16A, CLK1, CLK3, CLK4, CLRN3, CMPK1, CNOT1, CNOT11, CNOT6L, COA6, COASY, COG2, COG3, COG4, COG5, COG6, COG7, COG8, COLGALT1, COMMD2, COMMD3, COMMD3-BMI1, COMMD4, COTL1, CREBBP, CREBZF, CRIP1, CRKL, CRNN, CRYM, CSAG1, CSDE1, CSK, CSNK1G1, CSNK1G2, CSNK2A1, CSNK2B, CSTB, CTNNB1, CTSA, CTSL, CUL4A, CUTA, CXADR, CXCL16, CYB5B, CYBC1, CYP4F11, CYS1, DAPK1, DAPK3, DARS1, DCK, DCLK1, DCPS, DDAH1, DDIT4L, DDX1, DDX5, DDX51, DEFB108B, DEFB134, DEGS1, DGCR8, DGKB, DGKD, DGKZ, DHODH, DHPS, DHX29, DHX36, DHX40, DIRAS2, DMC1, DNAH5, DNAI3, DNAJA4, DOHH, DOLK, DPF2, DPH3, DPH6, DPP4, DPYSL2, DTYMK, DYNC1LI1, DYNC1LI2, DYRK1A, EGLN1, EGR1, EIF2AK3, EIF4E2, EIF4G2, ELF3, ELOA, EMC1, EMC2, EMC4, EMC6, EMID1, EMP1, ENY2, EP300, EPB41L4A, EPHA2, EPHA3, EPHA4, EPHA5, EPHA6, EPPIN, ERBB3, ERO1A, ETNK1, ETV6, EXOC1, EXOC2, EXOC4, EXOC6, EXOC8, EXT1, EXT2, EXTL3, EYA3, EZR, FAM185A, FAM187B, FAM20B, FAM221A, FAM229A, FAM241B, FAP, FARSA, FASTKD1, FBXO11, FBXO47, FEM1A, FER, FGFBP1, FGG, FIG4, FIRRM, FLT4, FLVCR1, FOXB1, FOXP4, FURIN, FYB1, G3BP1, GAB1, GABBR1, GABRB3, GAK, GALE, GALK2, GALNT7, GALNT9, GCK, GCNT2, GDF1, GDI2, GET4, GHRH, GIGYF2, GLCE, GLRX, GLYATL1, GNA12, GNG5, GNPTAB, GNRH1, GOT1, GPAA1, GPHRA, GPHRB, GPR141, GPRASP3, GPSM1, GRK2, GRM7, GSE1, GSK3B, GSPT2, GSX2, GTF3C5, GTF3C6, GUCA2B, H2AZ1, HAT1, HDAC9, HECTD1, HELZ2, HEMK2, HIGD1B, HIRA, HK1, HMGB1, HMGCS1, HNF1B, HNF4A, HOXB9, HOXC6, HPCAL4, HPS3, HS2ST1, HSCB, HSD17B2, HSPA13, HSPA4, HSPB8, HSPG2, ID3, IER5, IFITM3, IFNAR1, IGLL1, ILKAP, ING2, ING4, INTS13, INTS6L, IQCH, ITGB1, ITK, JAGN1, JAK1, JAK3, JMJD6, JTB, JUN, KAZN, KCND1, KCNJ4, KCNK1, KCNK18, KDM5C, KDM6A, KEAP1, KIAA1328, KIF4B, KISS1, KLF5, KMT2D, KRABD2, KRT18, KRT23, KRT4, KRTAP10-9, KRTAP20-3, KSR1, KTN1, KY, LAIR1, LATS1, LCE1C, LCMT1, LCOR, LDB1, LDLR, LGALS16, LILRA1, LIMS2, LMBR1L, LMOD2, LOC100533997, LPAR4, LRCH2, LRP2, LRRC70, LUC7L2, LYSET, M6PR, MAFF, MAFK, MAGEB10, MAGEB6, MAGEC3, MAGT1, MAN2A1, MAP1LC3A, MAP2K1, MAP2K3, MAP2K4, MAP2K6, MAP2K7, MAP3K10, MAP3K20, MAP3K7, MAPK1, MAPK9, MAST2, MATR3, MBD6, MBTPS1, MBTPS2, MCCC2, MECP2, MED10, MED12, MED15, MED16, MED23, MED24, MEN1, MFSD12, MGAT1, MKNK2, MLF2, MMGT1, MMP11, MOGS, MON2, MORN3, MSANTD1, MSMO1, MST1R, MSX1, MT4, MTCH2, MVB12A, MVD, MVK, MYBL1, MYO18A, MYO3A, MYO3B, MYOCD, MYT1L, NAA40, NAGPA, NBAS, NBEA, NCOR1, NDFIP2, NDP, NDST1, NECTIN3, NEK10, NEK11, NEK4, NFKB1, NIPA2, NME9, NMNAT2, NMRK1, NOP2, NPC1, NPC2, NRARP, NRIP1, NUAK1, NUDT11, NUP37, NXNL1, OAF, OAS1, OCEL1, OGDHL, OR13C4, OR1J1, OR52E2, OR52H1, OSBPL8, OSER1, OTUD6B, OTX1, P2RY1, P2RY14, PAAF1, PADI2, PALS1, PCBD1, PCDH19, PCDHA1, PCDHA10, PCDHA13, PCDHA4, PCDHA7, PCDHA8, PCDHB6, PCDHGA9, PCDHGB1, PCDHGC3, PCDHGC4, PCNA, PCYT2, PDAP1, PDE6A, PDE6H, PDIK1L, PDS5A, PDS5B, PDXDC1, PECAM1, PEMT, PFDN1, PGAM2, PGGT1B, PHF6, PHIP, PI4KB, PIAS1, PIBF1, PIDD1, PIGM, PIGO, PIGP, PIGS, PIGT, PIK3C3, PIK3R4, PIK3R6, PKMYT1, PLA2G4A, PLA2G4C, PLGRKT, PLIN2, PLN, PMVK, POLK, POPDC3, PPFIA3, PPIA, PPP1R9A, PPP2CA, PPP2R2A, PPP2R2C, PPP2R5C, PPP4R3B, PRAME, PRG4, PRPF3, PRR15, PRSS56, PSMD4, PTAR1, PTCHD3, PTDSS1, PTK2B, PTK7, PTPRG, PYROXD1, RAB10, RAB14, RAB20, RAB2A, RAB31, RAB6A, RAB7A, RAB8A, RAB8B, RABL3, RAC1, RAD23B, RAD54L2, RAG2, RASL10A, RBSN, RC3H1, RCBTB1, REN, RGP1, RHBDD3, RHOA, RHOG, RIC1, RIMKLA, RLF, RMC1, RNASE3, RNF183, RNF216, ROCK1, RPL18A, RPP21, RPS11, RPS6KA3, RRAGB, RRBP1, RREB1, RSKR, RTCB, RTN4, RUFY1, RYBP, RYK, SAFB, SAP130, SAP30, SAR1A, SCAP, SEC62, SELENOF, SELENOI, SENP1, SERF2, SERPINA10, SERPINA7, SERPINB8, SERTAD4, SETDB1, SEZ6, SFXN2, SGK3, SH2D4A, SH3GL2, SH3YL1, SIAH1, SIK1, SIN3A, SIRT1, SIRT6, SLC16A5, SLC1A6, SLC2A5, SLC30A1, SLC35B2, SLC35B3, SLC35B4, SLC35E1, SLC39A9, SLC4A4, SLC5A5, SLC7A7, SLCO1C1, SMAD3, SMAD4, SMAD5, SMAD6, SMARCA4, SMARCB1, SMARCC1, SMARCD2, SMARCE1, SMIM21, SNRNP40, SNX27, SP1, SPEN, SPG21, SPINT2, SPNS1, SPTSSA, SPTY2D1, SREBF2, SRPK1, SRRD, SRSF4, SRSF5, SSR3, STAT1, STAU1, STK11, STK24, STK25, STK26, STK3, STX1A, STX7, SULT1C2, SUMO3, SUMO4, SUV39H2, SYCE1L, SYTL5, TAB2, TADA1, TAF1B, TAF5L, TAF6L, TAF7L, TARBP1, TAS2R13, TAS2R14, TAS2R41, TBL1XR1, TCEA3, TCEAL2, TCF7L2, TDRD9, TECRL, TESC, TEX29, TFAP4, TGS1, THAP7, THNSL1, TLR1, TLR4, TM6SF1, TM9SF3, TMED10, TMED2, TMEM106B, TMEM116, TMEM131, TMEM163, TMEM165, TMEM208, TMEM209, TMEM221, TMEM41B, TMPRSS11A, TMPRSS11D, TMPRSS2, TMSB15B, TMX3, TNFRSF10A, TOE1, TOLLIP, TOM1, TP73, TPRG1, TPSD1, TRAF3, TRAK1, TRIB1, TRIM28, TRIM29, TRMT5, TRMT6, TRMT61A, TRPM6, TSHZ1, TSLIG3A, TSPY3, TSPY8, TTC4, TULP2, UBASH3B, UBE2A, UBE3D, UBL4A, UBXN7, UGDH, UGP2, UNC50, UNC79, UNG, UQCC3, USE1, USO1, USP22, UVRAG, VAC14, VHL, VMA12, VMP1, VPS11, VPS13A, VPS16, VPS18, VPS26A, VPS29, VPS33A, VPS35, VPS39, VRK1, WASHC4, WDR73, WDR81, WDR91, WNK4, XKR3, XPO5, XYLT2, YRDC, ZC3H11D, ZC3H15, ZDHHC17, ZDHHC5, ZFP36L2, ZFP42, ZFR2, ZFX, ZNF227, ZNF280C, ZNF300, ZNF395, ZNF44, ZNF443, ZNF536, ZNF562, ZNF584, ZNF592, ZNF628, ZNF777, ZNF823, ZNF837

Column: mmc2.xlsx-6-HDGs-Filoviridae_HDG
Genes (198): ADAM10, AGAP2, AGO3, AIMP1, ANKRD6, ARGLU1, ARHGAP23, ARPC1A, ASXL2, ATG12, ATG16L2, ATP6V0A1, BAHD1, BCL9, BLOC1S1, BLOC1S2, BRI3, BRINP2, CACNG1, CANX, CAV2, CCT4, CDC123, CFAP92, CHEK1, CLN3, CNPY3, CTSB, DCP1A, DCPH1, DDOST, DDX55, DHX8, DNAJB1, DNAL1, DNMT3A, DPM1, DSCAML1, EDNRA, EFHC2, ELOA, ERCC3, ETF1, EXOSC3, EXOSC5, F9, FAM120B, FAM76B, FBXW11, FGD6, FHL3, FIG4, FNTA, GABARAPL2, GALNT7, GAPVD1, GNPTAB, GOLPH3, GOSR2, GRAMD1A, GRIK2, GRTP1, GYPB, HGD, HGS, HNRNPC, HTR5A, HUWE1, IGLL5, INTS7, IPO9, IRF2BP1, ITGB1, ITPKA, KALRN, KCNK9, KCTD11, KDM7A, KIF3C, KLHDC2, KLHDC3, KLHL1, KRT27, LCP2, LEFTY1, LNX2, LPAR5, LPL, LRRC8D, LYPD4, MBD6, MDN1, MED7, MGAT1, MID1IP1, MMADHC, MND1, MOS, MPHOSPH6, MYBL2, NCOA1, NCOR2, NCR3LG1, NDUFB7, NF2, NMT1, NPC1, NPC2, NSMCE3, NTRK3, NUP133, PBRM1, PDIA6, PHF12, PIGH, PIGY, PIKFYVE, PINX1, PIP5K1C, PM20D1, POLH, POLR1H, POMZP3, PPIB, PPP2R2A, PPY, PRDM14, PRDM7, PROM1, PROX1, PRRC2A, PSME3, PURA, RAB1B, RAB2A, RAB6C, RAB9A, RABEPK, RAP1B, RELA, RIMS4, RMND1, RNF170, RPTN, RSL1D1, RUSC2, SAC3D1, SCFD1, SEMA7A, SETDB1, SFMBT2, SINHCAF, SLC30A1, SLC35E2B, SLC43A2, SLC6A8, SMIM29, SMURF2, SOX7, SP110, SPATA31G1, SPCS3, SPNS1, SPTAN1, STAC2, STARD13, STT3A, STX5, TAOK1, TES, TIAM2, TIMM8A, TMED2, TMEM132A, TMEM132C, TNMD, TOMM70, TOR2A, TRIM50, TUBAL3, UBQLN4, USP26, USP45, UVRAG, VMP1, VPS11, VPS16, VPS18, VPS33A, VPS39, VPS41, WNK1, XKR4, XPO5, ZBTB43, ZNF512B, ZNF688, ZNF785

Column: mmc2.xlsx-6-HDGs-Flaviviridae_HDG
Genes (805): AANAT, AAR2, ABCB10, ABCE1, ABI1, ABLIM1, ABLIM2, ABLIM3, ACKR4, ACOT8, ACRV1, ACSL6, ACSM3, ACTN2, ADAM30, ADCK1, ADCK5, ADD3, ADGRF1, ADRA1D, AFTPH, AGFG2, AGPAT2, AKAP11, AKAP7, AKAP8L, AKT2, ALG10, ALPK3, AMIGO1, AMPH, ANAPC11, ANKFY1, ANKRD23, ANKRD27, ANKRD31, ANKRD45, ANKRD49, ANKRD62, ANOS1, AP1M1, AP2M1, AP3S2, APC2, APOE, ARCN1, ARHGAP9, ARID1A, ARL1, ARPIN-AP3S2, ARRDC4, ASCC2, ASCC3, ASCL1, ASPA, ATOSB, ATP6AP1, ATP6AP2, ATP6V0A1, ATP6V0B, ATP6V0C, ATP6V0D1, ATP6V1A, ATP6V1B1, ATP6V1B2, ATP6V1C1, ATP6V1D, ATP6V1E1, ATP6V1H, ATXN7L3, AUP1, AXL, AZI2, B3GALNT1, B3GALT6, B3GAT3, B3GLCT, B4GALT1, B4GALT7, BAAT, BAMBI, BAZ1B, BBS12, BCAP31, BCAT1, BCHE, BCKDHA, BCKDHB, BCL6, BEAN1, BICC1, BPIFC, C15orf40, C2, CA13, CACNA1A, CACNG1, CALCB, CALML3, CANT1, CAPN6, CAPS2, CARNS1, CBFB, CBLL1, CBX1, CCDC12, CCDC125, CCDC28B, CCDC74B, CCL26, CCNH, CCNT2, CD248, CD81, CDC42, CDCA3, CDH20, CDK15, CDX2, CDX4, CEACAM6, CEBPD, CELF5, CFAP43, CFAP97D1, CFHR5, CGB8, CHD1, CHD7, CHML, CHMP2A, CHST12, CHST4, CHUK, CILP, CITED2, CKAP5, CLC, CLDN1, CLEC4A, CLEC4C, CLEC7A, CLIC1, CLK1, CLTC, CLXN, CNP, CNTN3, COASY, COG4, COG8, COIL, COP1, COPA, COPB1, COPB2, COPG1, COPZ1, CORO1B, CPA6, CRABP1, CRTC3, CSF2, CSK, CSNK2A1, CST1, CST3, CST5, CTAG1A, CTBP1, CTDP1, CTSE, CTSF, CYP8B1, CYSLTR1, DAD1, DAG1, DAPK1, DCT, DDOST, DDX28, DDX3X, DDX42, DEFB118, DEFB129, DENND11, DERL2, DGCR8, DHX15, DHX30, DHX36, DHX40, DHX9, DIPK2A, DLK1, DLX6, DMRT1, DMRTC2, DNAJC16, DNAJC22, DPM1, DPM3, DPP4, DQX1, DR1, DTX3L, DYNC2I2, EBF2, ECD, EDEM3, EIF2AK1, EIF2AK3, EIF3H, EIF4B, EIF4E, ELAVL1, ELMOD1, EMC1, EMC10, EMC2, EMC3, EMC4, EMC6, EMC7, EMC8, ENTHD1, ENTPD3, EPO, ERCC1, ERCC3, ESPN, ETV3, EWSR1, EXOC4, EXOSC9, EXT1, EXT2, EXTL3, FABP2, FAM234A, FAM47E-STBD1, FANCE, FANCG, FAU, FBF1, FBN3, FBXO36, FER, FES, FFAR2, FIBCD1, FKBPL, FLAD1, FN1, FOXI1, FOXP4, FRMD8, FURIN, FUT4, FXYD2, GAB1, GAB3, GAL3ST2, GAR1, GATAD2A, GCKR, GCM1, GFAP, GFER, GJB4, GLCCI1, GLIPR1L1, GLP2R, GMCL1, GOLGB1, GRB2, GRHL3, GRK6, GRM2, GSC, GTF2F1, GTF2H3, GUCY1B1, GUSB, GZMA, H1-10, HAMP, HAPLN2, HAS1, HDGFL2, HELZ2, HERC1, HEY2, HM13, HNRNPAB, HOXC12, HOXC5, HPS4, HRH4, HSF1, HSFY1, HSFY2, HSP90AA1, HSP90AB1, HSPA13, HSPA1A, HSPA5, HTRA2, HYAL4, IDS, IER2, IFI6, IFITM1, IFNAR1, IFNAR2, IFNGR1, IGFBP1, IHO1, IKZF5, IL1RAPL1, IL4I1, IMP4, INTS7, IQGAP2, IRF7, IRF9, ITGA7, ITGB1, JAK1, JKAMP, KAT8, KCND3, KCNH3, KCNIP3, KCNK4, KCNK6, KDM4A, KIF15, KIF17, KIF1A, KLHL1, KMT2E, KRT31, KRT4, KRTCAP2, LACRT, LAS1L, LCP2, LDB1, LDB2, LENEP, LEPROT, LHX2, LIMS2, LIPG, LMNTD2, LNP1, LNPK, LONP1, LRRC4C, LRRK1, LSM8, LTB4R2, LXN, LY6E, LYSMD3, LYZL1, LYZL2, MAGEA9, MAGT1, MAK, MAP2K4, MAP2K7, MAP3K14, MAP4K5, MAP7, MATN4, MBL2, MCM7, MCMBP, MEGF8, METTL26, MFAP1, MID1IP1, MIEF2, MLF1, MLNR, MMGT1, MNAT1, MPDU1, MRPL37, MSMO1, MSRB2, MT2A, MTUS1, MUC15, MYBL1, MYOM2, MYOT, MYOZ1, N4BP2L2, NAB1, NAPA, NAPG, NBEA, NCAM2, NCOA6, NDFIP1, NDST1, NELFB, NELFCD, NELFE, NFATC2, NHERF2, NIPA2, NIPAL2, NKAP, NKD1, NLRP14, NME2, NOL12, NOL6, NOM1, NOP2, NOP56, NOP58, NOX1, NRSN1, NSFL1C, NUAK2, NUF2, NUMBL, NUTM2G, OCLN, OPTC, OR2J2, OR6K3, OR8K1, OSCAR, OST4, OSTC, OTC, OTOP1, OTUB1, OTUB2, OTUD5, PAFAH2, PAK1, PALM2AKAP2, PAPSS1, PARD3, PAX5, PCBP1, PCDHA8, PCDHB12, PCDHB13, PCDHB14, PCDHB5, PCDHB7, PCDHB8, PCDHGA10, PCDHGA9, PCDHGB6, PCF11, PCP2, PCP4, PDE3B, PDIA2, PDZD7, PGBD3, PGD, PGLYRP3, PHKA1, PI4K2A, PI4KA, PIAS2, PIK3R3, PIP4K2B, PITPNM2, PKIB, PKIG, PKN3, PLA2G2F, PLA2G4D, PLAAT2, PLCZ1, PLEKHA1, PLEKHA4, PLK3, PLK4, PLPPR1, PLVAP, PMM2, PNLDC1, POC1A, POC1B, POLR1G, POLR2F, POU3F2, PPAN-P2RY11, PPIA, PPP3CB, PRDM5, PRH1, PRKCD, PRKCI, PRPF8, PRPH2, PSCA, PSMD1, PSMD3, PSMF1, PSORS1C2, PTGES2, PTK2B, PXN, RAB27A, RAB33B, RAB34, RAB3D, RAB42, RAB4B, RAB5A, RAB5C, RAB7A, RABEP1, RABEPK, RABGAP1L, RABGEF1, RAD51, RALA, RAN, RANBP2, RAPGEF1, RASGRF1, RASSF1, RBFA, RBM20, RBM22, RBM5, RBMY1B, RBPMS, RBSN, REM1, REV3L, RFK, RGP1, RGPD5, RIC1, RIMS4, RLBP1, RNASEK, RNF113A, RNF123, RNF144B, RNF152, RNF32, RNF44, RNGTT, RNPEPL1, ROCK1, ROCK2, RPL10A, RPL5, RPL6, RPN1, RPN2, RPS25, RPS27A, RPS6KL1, RRAD, RSPO3, RTBDN, RUSC2, S100A8, SAMD8, SAP130, SAP18, SCAF4, SCD, SCFD1, SCG5, SCGB1C1, SCIN, SCRN2, SCRT1, SEC61A1, SEC61B, SEC61G, SEC62, SEC63, SEL1L, SEPTIN4, SEPTIN5, SERBP1, SERP1, SERPINB2, SF3A1, SF3B2, SFXN2, SH2B3, SH3GLB2, SH3TC2, SHC1, SHC2, SHD, SIK3, SIPA1L3, SIRPA, SIVA1, SKIC3, SKP1, SLC27A2, SLC34A2, SLC35B2, SLC39A11, SLC60A2, SLCO5A1, SMAD3, SMAD7, SMU1, SMURF2, SND1, SNRPD1, SNRPF, SNX4, SOCS3, SOX13, SP100, SP6, SPACA9, SPANXA2, SPANXB1, SPATA13, SPATS2, SPCS1, SPCS2, SPCS3, SPDL1, SPDYA, SRCAP, SRP14, SRP9, SRPRB, SRRD, SRRM2, SRSF11, SSR1, SSR2, SSR3, SSX2IP, ST14, ST8SIA1, STARD10, STARD7, STAT2, STAT3, STK3, STK31, STK32B, STK33, STK39, STMN4, STT3A, STT3B, STYK1, SUDS3, SULT1E1, SUPT6H, SVEP1, SYMPK, SYNJ2BP, SYT8, SYVN1, TACC3, TAFA5, TAS2R1, TAS2R5, TBC1D20, TBC1D9, TBK1, TBL3, TCEA1, TCF25, TDRD1, TDRD3, TEAD1, TEAD3, TECR, TEK, TENM3, TENT4A, TESK1, TESK2, TFB2M, TGFBR1, TGM1, THAP11, THAP7, THNSL1, TLR6, TM7SF3, TM9SF2, TM9SF3, TM9SF4, TMBIM1, TMEM132D, TMEM17, TMEM248, TMEM258, TMEM41B, TNFSF13B, TNPO2, TNS4, TONSL, TOR1B, TOR3A, TPSAB1, TPT1, TRAK1, TRAPPC1, TRHDE, TRIM26, TRIM62, TRIM63, TRPM3, TRPV2, TSC1, TSC22D1, TSEN15, TSHZ1, TSNAX, TSPY3, TTC33, TTC4, TTC5, TTC7A, TTC9, TTK, TUBA1A, TUBA1C, TUBB4A, TUSC3, TWNK, TYK2, UBE2G2, UBE2I, UBE2J1, UBE3A, UBL5, UBXN10, UCHL3, UFD1, UGDH, UGP2, UGT2B10, UHMK1, UHRF1, UPK3A, UPK3B, USP11, USP16, USP17L7, USP54, USP6, VCY1B, VDAC3, VMA12, VMA21, VMP1, VPS11, VPS33A, WDR18, WDR20, WDR26, WDR46, WDR7, WDR77, WFDC13, XAB2, XPNPEP1, XYLB, XYLT2, YAP1, YEATS4, YIF1B, ZAP70, ZBTB6, ZC3H12C, ZC3H15, ZEB1, ZNF214, ZNF224, ZNF274, ZNF322, ZNF366, ZNF445, ZNF469, ZNF534, ZNF550, ZNF608, ZNF8, ZP2, ZSCAN26
